Paper: PMC11789890
Gene lists read by software from the paper's tables and supplementary files (Rummagene). Names were converted to human gene symbols, whatever the organism studied; row order is not kept.

Column: cc9-7-e1212-s001.pdf-17-8_key_genes
Genes (8): ASH1L CREBBP CYP1B1 HIF1A HK2 LCN2 MKNK1 NCOA1

Column: cc9-7-e1212-s001.pdf-18-28_gene_risk_score
Genes (6): ACSL4 CTSD GPX4 MYC PEA15 SIRT1
